Paper: PMC10652604
Gene lists read by software from the paper's tables and supplementary files (Rummagene). Names were converted to human gene symbols, whatever the organism studied; row order is not kept.

Column: 12967_2023_Article_4538.nxml--Gene
Caption: City, CA, USA were used to perform qRT-PCR. The primers are listed in Table **1**  Primers used for qRT-PCR in this studyHOXD9PSMB8miR-451aU6PCNAKi-67CCNA2CCNB1GAPDH
Genes (6): CCNA2, CCNB1, GAPDH, HOXD9, PCNA, PSMB8
